Gene lists read by software from the paper's tables and supplementary files (Rummagene). Names were converted to human gene symbols, whatever the organism studied; row order is not kept.

Genes (9): SEPTIN10, SEPTIN4, SEPTIN7, SEPTIN6, SEPTIN11, SEPTIN8, SEPTIN5, CDC42EP4, SEPTIN3
Column: ncomms10090.nxml--Identified_proteins_69
Caption: few other cytoskeletal proteins including Myosin-10 (nonmuscle myosin heavy chain IIB) and α-II/β-II spectrins (**Table 1**)  Proteomic analysis for the binding partners of CDC42EP4 in the cerebellumCDC42EP4SEPT7SEPT4SEPT11SEPT5SEPT2α-II spectrinSEPT3Myosin-10SEPT8SEPT10SEPT6β-II spectrin

Paper: PMC4682051
